Paper: PMC10863143
Source: Rummagene, which extracts columns of genes from supplementary tables. Genes are given as human symbols even where the study used another organism, and not in the table's order.

Column: 12864_2024_Article_10064.nxml-Table_1-Unnamed_0
Genes (37): ANTXR1, CALD1, CDX2, CFTR, CHGA, CLDN2, CXCL8, FFAR2, GLP2R, HOXA3, HOXD9, IFNG, IL10, IL1A, IL6, JAK2, KRT20, MTOR, NFAM1, NIFK, PECAM1, SDC1, SLC16A1, SLC44A4, SLC5A1, SLC9A3, SOCS1, SOCS3, SOCS4, SOCS5, SOCS6, TLR1, TLR4, TLR6, TLR8, TNF, WNT5B

Column: 12864_2024_10064_MOESM2_ESM.pdf-0-Genes
Genes (35): A2ML1, ADAMTS13, ANXA13, APOBEC1, AQP8, ARHGAP25, ASCL2, AXIN2, B3GNT3, BAIAP2L2, BMP4, CDH17, CDX1, CDX2, CFTR, CLCA1, CLCA4, CLDN2, CLDN3, COL8A2, CORIN, CYP2S1, DAPK2, DNMT3A, DPEP1, DUOX2, EDAR, EPHB3, ETV3, EVX1, FANCB, FOXA3, FREM2, GCNT3, GMDS

Column: 12864_2024_10064_MOESM2_ESM.pdf-0-Genes_1
Genes (35): GPA33, GPR35, GPX2, GRM8, HEPH, HKDC1, HNF4A, HOXB6, HOXB8, HOXB9, IHH, IL22RA1, IL36R, KCNH8, KCNQ1, KRT20, LGALS4, LIPH, LRP4, MLXIPL, MST1R, MT1A, MUC13, MYH14, MYO1A, MYO7B, OLFM4, OVOL2, PIGR, PKP2, PLEKHG6, POF1B, POU2F3, PPP1R14D, PROM2

Column: 12864_2024_10064_MOESM2_ESM.pdf-0-Genes_2
Genes (34): PSEN1, PTPRH, R3HDML, RAB20, REG4, REN, RNF186, RSPO1, SATB2, SENP5, SGK2, SIM2, SLC12A2, SLC17A4, SLC26A3, SLC44A3, SLC5A1, SLC67A1, SLC6A20, SLC9A2, ST14, TFF3, TMC5, TMEM45B, TMEM54, TMEM92, TMPRSS3, TMPRSS4, TRIM15, TRIM7, TSPAN1, USH1C, VIL1, XKR9

Column: 12864_2024_10064_MOESM4_ESM.xlsx-colon_high_response-gene_name
Genes (739): AARS2, ABHD10, ABHD17C, ABRAXAS2, ACIN1, ACKR3, ACOT11, ADAT3, ADISSP, ADM, ADO, AKAP8L, ALG2, ALKBH1, ALMS1, AMBRA1, ANGPTL4, ANKRD17, ANKRD37, ANKRD40, AP3B1, AP3D1, APC, AREG, ARFGEF1, ARHGEF2, ARL4A, ARL4D, ARMH3, ARRDC3, ASB13, ASB8, ASF1A, ASXL1, ATF3, ATN1, ATP13A1, ATP5ME, ATP7A, ATRX, ATXN2L, AVIL, B3GNT2, BAG5, BAZ1B, BBS10, BCDIN3D, BCL3, BCL6, BCLAF1, BHLHA15, BHLHE40, BHLHE41, BICRA, BIRC2, BLOC1S4, BMPER, BNIP5, BRAF, BRD4, BRF2, BRWD3, BTG1, C11orf71, C14orf119, C1orf198, C2CD2, C2CD3, C5orf63, C6orf136, CACNB1, CAP2, CATSPER1, CBLL1, CBX8, CCAR1, CCDC71, CCDC89, CCL4, CCNI, CD2BP2, CDADC1, CDKAL1, CDKN1B, CEBPD, CEP295, CGRRF1, CHAC2, CHML, CHRM4, CHST7, CIC, CLASP1, CLCN6, CLDN4, CLDND1, CLEC16A, CLK1, CLK2, CLK3, CLK4, CLP1, CLUH, CMTR2, CNNM3, CNOT1, CNPY4, COA4, COG2, COMMD5, CRACDL, CRTC2, CSF1, CSF2, CSRNP1, CSTF1, CSTF2T, CTDNEP1, CTR9, CUL9, CXCL2, CXCL8, CYB561D1, CYB5D2, CYP1A1, CYP1B1, CYSRT1, DAB2IP, DBR1, DCAF1, DCTN4, DDIT4, DDX23, DDX3X, DDX46, DENND1B, DENND3, DEPP1, DGKE, DHX32, DHX34, DHX40, DIAPH2, DICER1, DIS3L2, DLL4, DOLK, DTWD1, DTX3L, DUSP1, DUSP3, DUSP5, DVL1, DVL2, DYM, DYNC1H1, DYNLL1, E2F3, EDN1, EDN2, EDRF1, EEF2K, EFNA1, EFNA4, EGLN3, EGR1, EGR2, EGR3, EHF, ELF3, ELMOD2, EML1, EMSY, EP400, EREG, ERRFI1, ESCO1, ETS2, EXOC8, EXOSC3, FAHD1, FAM120B, FAM131A, FAM43A, FAM76A, FARP1, FARP2, FASN, FASTKD3, FBXL14, FBXO22, FBXO42, FEM1B, FEZ2, FHL3, FICD, FITM1, FN3K, FNBP4, FOS, FOSB, FRA10AC1, FRMD4B, FXR1, FXR2, GABPB1, GADD45A, GADD45B, GADD45G, GATAD2A, GATAD2B, GBF1, GCK, GCSH, GDF15, GEM, GPR15, GPR179, GPR52, GRHL3, GXYLT1, H1-0, HAL, HAUS2, HBEGF, HCFC2, HELZ, HES1, HIVEP1, HK2, HMBOX1, HMOX1, HPS6, HS3ST1, HSPA12B, HSPA8, HTRA2, ICAM1, ID1, ID3, ID4, IDNK, IER3, IFNLR1, IGF2BP2, IKBKE, IL1A, IL23A, ING5, INKA2, INO80D, INSIG1, INTS14, INTS15, INTS9, IPO8, IQCC, IRAK2, IREB2, IRF1, IRF2BP2, IRF9, IRGQ, IVL, JRKL, JUNB, KANSL1, KANSL3, KCNK5, KDM2B, KDM5A, KIAA1143, KIF26A, KLF6, KLHDC10, KLHL11, KLHL42, KLHL9, KMT2B, KRR1, LDLR, LEMD3, LEO1, LFNG, LIF, LIN37, LLPH, LRATD2, LRBA, LRCH3, LRIF1, LTN1, LYSMD2, MAEA, MAFF, MAGEF1, MAML1, MANSC4, MAP2K4, MAP3K10, MAP3K13, MAP3K8, MARCHF3, MARK4, MARS2, MAT2A, MBD5, MBD6, MBLAC1, MCPH1, MCTP2, MED12, MED7, MEF2A, MEPCE, METTL25, METTL27, MGAT2, MGAT5, MGRN1, MICU1, MIDEAS, MIDN, MIIP, MIS12, MITF, MKLN1, MMP25, MOCS3, MRPL41, MRPL47, MRPL50, MRPS18C, MRPS23, MRPS5, MSH4, MSL1, MSL2, MSX2, MT-CYB, MT-ND1, MT-ND2, MT-ND3, MT-ND5, MT-ND6, MTMR9, MTOR, MTPAP, MTRES1, MTREX, MTRF1L, MYCBP2, MYCL, MYCN, MYOM3, MYPOP, N4BP1, N4BP3, NAA25, NAB1, NACC2, NAMPT, NAPB, NBAS, NCALD, NCOA5, NCOA6, NCOA7, NECTIN1, NEMP2, NEURL3, NFAT5, NFIC, NFIL3, NFKB2, NFKBIA, NFKBIE, NFKBIZ, NFYB, NGLY1, NIPAL1, NMI, NOCT, NOPCHAP1, NOS2, NPEPPS, NR1D1, NR2F2, NR4A1, NR4A2, NR5A2, NUDT2, NUP42, NUP98, OBI1, ODC1, ORAI3, OSBP2, OSBPL11, OVOL1, P3H1, PAN3, PAPOLA, PAQR3, PARD3B, PATL1, PCM1, PDCD7, PDCL, PDE12, PDP1, PDP2, PDS5A, PEAK1, PEX12, PFKFB3, PGBD2, PGLYRP2, PGS1, PHF12, PHF21A, PHF3, PHIP, PI4KB, PIK3CD, PIK3R1, PIK3R4, PIM1, PIN4, PKNOX1, PLAG1, PLAU, PLAUR, PLEKHM3, PLK3, PLOD1, PLPP6, PMAIP1, PMS2, PNISR, PNRC1, POGZ, POLR1F, POLR3F, POP4, POP5, PPAT, PPP1R15B, PPP1R26, PPP1R3C, PPP1R3D, PPP1R3G, PPP1R8, PPP2R5B, PPP4R3A, PRDM10, PRDM15, PRMT2IP, PRP4K, PRPF8, PRR14, PRRC2C, PTBP2, PTCH1, PTGER4, PTGS2, PUM1, PXN, R3HDM2, RAB11FIP4, RAB3A, RAB3GAP1, RABGAP1, RALGAPA2, RANBP3, RANBP6, RASAL2, RASD1, RASL11A, RBM23, RBM41, RDH14, REL, RELA, RELB, REM2, RFX1, RHBDF2, RHEX, RHOV, RIMS2, RIOX1, RIPK4, RLF, RMP64, RND1, RNF111, RNF114, RNF19A, RNF19B, RNGTT, RPAP2, RPP25, RPP25L, RRAD, RRAGA, RSBN1, RUBCN, RUNDC1, RWDD2A, S100PBP, SACK1B, SACK1D, SAFB, SAFB2, SAMD4B, SAP130, SBF2, SBNO2, SCAND1, SCAPER, SDE2, SEC22A, SELENOS, SEMA4B, SEMA6D, SENP8, SERTAD1, SETD2, SF3B4, SH2D2A, SH3RF1, SIN3A, SLC16A9, SLC17A5, SLC25A15, SLC25A25, SLC2A6, SLC48A1, SLC5A10, SLC5A3, SLC7A6OS, SLCO4A1, SLTM, SMAD3, SMAD4, SMARCC1, SMC3, SMC6, SMG5, SMG6, SMIM29, SMYD4, SNAI1, SNAPC1, SNIP1, SNRNP35, SNUPN, SNX20, SNX25, SOX11, SPATA2, SPATA2L, SPATS2L, SPRTN, SPRY1, SPRY2, SREK1, SRP9, SRRM1, SRRM2, SRRT, SRSF11, STC1, STX11, SUPT6H, SWAP70, SWSAP1, SWT1, SYNE2, TAB2, TADA1, TAF7, TAS1R1, TBC1D12, TBC1D15, TBC1D20, TBC1D22B, TBC1D5, TCERG1, TCF12, TCIM, TEFM, TENT2, TENT5C, TES, TEX10, TFE3, THAP1, THOC2, TIAL1, TICAM1, TIGD7, TIMM29, TIPARP, TLR4, TMEM131, TMEM144, TMEM192, TMEM259, TMEM263, TMEM267, TNF, TNFAIP2, TNFAIP3, TNFSF9, TNRC6A, TOB1, TP53BP1, TPPP, TRA2B, TRAF4, TRAF7, TRAM2, TRAPPC9, TRIB1, TRIM13, TRIM16, TRIM21, TRIM25, TRIM38, TRIM56, TRIM59, TRIM62, TRIT1, TRMT10C, TRMT11, TRPC1, TRRAP, TSPAN2, TTBK2, TTC7A, TUBD1, TUBGCP4, TYK2, UBA1, UBAP2L, UBC, UBE2D4, UBE4B, UBR1, UBR3, UBR4, UBTF, UIMC1, USP30, UTP23, UTP3, VANGL1, VEGFA, VIRMA, VPS13B, VPS18, VSTM5, WAC, WAPL, WDR7, WDR89, WIZ, WSB1, XBP1, YAF2, YJU2, YLPM1, YOD1, YPEL2, YTHDF2, YTHDF3, ZBED1, ZBTB1, ZBTB10, ZBTB11, ZBTB17, ZBTB20, ZBTB25, ZBTB40, ZBTB44, ZBTB6, ZC3H12A, ZC3HAV1, ZDHHC17, ZFP28, ZFP36, ZFP36L1, ZFP36L2, ZMYM6, ZNF106, ZNF135, ZNF175, ZNF180, ZNF200, ZNF217, ZNF236, ZNF250, ZNF283, ZNF292, ZNF296, ZNF319, ZNF322, ZNF335, ZNF35, ZNF366, ZNF394, ZNF397, ZNF407, ZNF48, ZNF502, ZNF513, ZNF516, ZNF518A, ZNF518B, ZNF570, ZNF581, ZNF592, ZNF596, ZNF609, ZNF688, ZNF75A, ZNF786, ZNF792, ZNF827, ZNHIT3, ZRANB1, ZSWIM3, ZSWIM4, ZSWIM6, ZSWIM8, ZW10, ZZZ3

Column: 12864_2024_10064_MOESM4_ESM.xlsx-colon_low_response-gene_name
Genes (699): ABHD17C, ABRAXAS1, ABRAXAS2, ACIN1, ACKR3, ADAT3, ADD1, ADM, ADNP2, AHRR, AIFM2, AKAP17A, AKAP8L, ALMS1, AMBRA1, AMN, AMPD2, AMPD3, ANGPTL4, ANKRD13D, ANKRD17, ANKRD37, ANKZF1, AP3D1, AREG, ARHGAP39, ARHGEF2, ARL5B, ARMC5, ARPC5L, ARRDC3, ASB13, ASB8, ASCC3, ASF1A, ASXL1, ATF2, ATF3, ATMIN, ATN1, ATP13A1, ATRX, ATXN2L, AZIN1, B3GNT2, B4GALT3, BAG5, BAIAP2L1, BAZ1A, BAZ1B, BBS10, BCL11A, BCL3, BCL6, BCLAF1, BHLHA15, BHLHE40, BHLHE41, BIRC2, BLOC1S2, BNIP5, BORCS6, BRAF, BRD1, BRD4, BRF2, BRWD3, BTG1, C11orf71, C14orf119, C16orf46, C19orf12, C19orf25, C1orf198, C3, C5orf63, C6orf132, C6orf136, C8orf48, C8orf58, CALHM6, CAMKK1, CAPRIN1, CASC3, CBLL1, CCAR1, CCDC22, CCDC71, CCL5, CCN1, CCNI, CD2BP2, CD47, CDC27, CDC42SE2, CDKAL1, CEBPD, CEP295, CHD7, CIC, CIPC, CISH, CLCN6, CLDN1, CLDN4, CLK1, CLK2, CLK3, CLK4, CLUH, CMTR2, CNNM3, CNOT1, COG2, CPT1A, CRACDL, CREB3L1, CREBZF, CRTC2, CSF1, CSF2, CSRNP1, CSTF2T, CXCL2, CXCL8, CYB561D1, CYP1A1, CYP1B1, CYSRT1, CYTH1, DAB2IP, DAZAP1, DCAF1, DCAF10, DDIT4, DDX23, DDX3X, DDX46, DDX5, DDX6, DENND2C, DENND3, DEPP1, DERL2, DHX34, DICER1, DNAJB12, DOK1, DOK4, DOLK, DUSP1, DUSP19, DUSP3, DUSP5, DVL1, DVL2, DYM, DYNLL1, EDN1, EDN2, EEF2K, EFNA1, EGLN3, EGR1, EGR2, EHMT2, EIF1AD, EIF5B, ELF3, ELMOD2, EMSY, ENC1, EPHX3, EPN2, EREG, ERRFI1, ESAM, ETS2, EVPL, EXTL3, FAHD1, FAM120B, FAM131A, FAM219A, FAM76A, FARP2, FASN, FBXL3, FBXL4, FBXO22, FBXO42, FBXO46, FDXACB1, FHL3, FNBP4, FOS, FOSB, FOSL1, FOSL2, FOXK2, FRA10AC1, FRMD4B, FXR2, FZD8, GADD45B, GADD45G, GALNT15, GCC1, GDF15, GIPC1, GPCPD1, GPR179, GRHL3, GRIK5, H1-0, HBEGF, HCFC2, HDGF, HELZ, HENMT1, HES1, HK2, HMOX1, HPS5, HPS6, HS3ST3B1, ICAM1, ICAM5, ID1, ID3, ID4, IER3, IFIH1, IFNLR1, IGF2BP2, IKBKE, IL1A, IL23A, IL4R, ING5, INKA2, INPPL1, INSIG1, INTS14, INTS15, IRAG1, IRAK2, IRF1, IRF2BP2, IRGQ, IST1, ITCH, ITPRIPL2, IVL, JRKL, JUNB, KANSL3, KCNK5, KDM1A, KDM5A, KDM8, KHDC4, KIAA1143, KLF13, KLF16, KLF6, KLHDC10, KLHL11, KLHL34, KLHL42, LARGE2, LARP7, LEMD2, LETMD1, LFNG, LIF, LPAR5, LRIF1, LRRC10B, LUC7L3, LYSET, LYSMD2, MAFF, MAFK, MAGI3, MAP2K4, MAP3K8, MARCHF3, MARK4, MAT1A, MATCAP1, MBLAC1, MCPH1, MED12, MED31, MEN1, MEPCE, METRNL, MGAT1, MGAT2, MID1IP1, MIDEAS, MIDN, MIS12, MKLN1, MKS1, MLYCD, MMP25, MOCS3, MREG, MRPL41, MRPS23, MSH4, MSL1, MST1, MSX2, MT-CYB, MT-ND1, MT-ND2, MT-ND3, MT-ND5, MT-ND6, MTA1, MTMR10, MTMR9, MTREX, MTRF1L, MTSS1, N4BP1, N4BP3, NAA25, NAB2, NACC2, NAMPT, NAPB, NBAS, NCALD, NCOA5, NCOA6, NCOA7, NDUFAF1, NEMF, NEU3, NEURL3, NFAT5, NFIB, NFIC, NFIL3, NFKB1, NFKB2, NFKBIA, NFKBIE, NFKBIL1, NFKBIZ, NFYB, NKIRAS2, NOCT, NOS2, NOX1, NPEPPS, NR1D1, NR2F2, NR4A1, NR4A2, NR5A2, NRAS, NUDT16, NUDT19, NUDT2, NUP107, OBI1, ODC1, ORAI3, OSBPL11, OSBPL5, OVOL1, P2RY11, PAPOLA, PATL1, PBX4, PCDH1, PCM1, PDCL, PDE12, PDZD11, PEX12, PFKFB3, PGLYRP2, PGS1, PHF12, PHF21A, PHF3, PHIP, PHLPP2, PI4KB, PIGC, PIGW, PIK3CD, PIK3R1, PIM1, PKNOX1, PKP4, PLAAT3, PLAU, PLAUR, PLEC, PLEKHF2, PLEKHS1, PLK2, PLPP6, PMAIP1, PMS2, PNISR, PNRC1, POLR1F, POLR3F, PPFIBP2, PPP1CC, PPP1R15B, PPP1R26, PPP1R3B, PPP1R3C, PPP2R5B, PPP4R2, PPP4R3A, PRDM10, PRDM15, PRKAB1, PROX1, PRR14, PTBP2, PTGS2, PTPN3, PUM1, PXK, PXN, R3HDM2, RAB11FIP4, RAB29, RAB31, RAB3A, RAB7B, RABGAP1, RABGGTA, RAF1, RAI14, RANBP6, RANGAP1, RAP1GAP2, RASL10A, RASSF7, RBM41, RBSN, RCAN1, REL, RELA, RELB, REM2, REST, RFX1, RFX5, RGCC, RHOV, RIOX1, RND1, RNF114, RNF139, RNF19B, RNGTT, RPTOR, RRAGA, RSBN1, RSRC2, RTKN, RUNDC1, SACK1H, SAFB, SAFB2, SAMD4B, SAP130, SBF2, SBNO2, SCAPER, SCNN1G, SCYL3, SEC22A, SELENOS, SEMA4B, SENP8, SERPINB2, SERTAD1, SERTAD3, SESN1, SH2D3A, SH3BP5, SH3TC1, SHISA4, SIGIRR, SIN3A, SKIL, SLC11A2, SLC16A9, SLC25A25, SLC25A36, SLC26A4, SLC30A1, SLC35E4, SLC36A1, SLC36A4, SLC43A2, SLC48A1, SLC4A7, SLC5A3, SLC61A1, SLC6A5, SLC7A6OS, SLCO4A1, SLTM, SLU7, SMAD3, SMAD6, SMC3, SMC6, SMG5, SNAI1, SNAPC1, SNIP1, SNRNP35, SNX11, SNX21, SOCS4, SOWAHD, SPATA2, SPATA2L, SPRTN, SPRY1, SPRY2, SREK1, SRRM2, SRRT, SRSF11, STC1, STK3, STX11, STYX, SUGP2, SUPT6H, SWAP70, SWT1, SYNC, TAB2, TADA1, TAF7, TAS1R3, TBC1D20, TBC1D5, TCERG1, TCIM, TDRD6, TEFM, TENT2, TENT5C, TFE3, TGM2, THAP1, THBS1, THOC2, THSD1, TIAL1, TICAM1, TIGD7, TIMM29, TIPARP, TLCD2, TLR4, TM2D2, TMEM192, TMEM242, TMEM259, TMEM263, TMEM33, TNF, TNFAIP2, TNFAIP3, TNFSF9, TNIP3, TNRC6A, TNRC6C, TOB2, TOX3, TP53BP1, TPRN, TRA2B, TRAF2, TRAF4, TRAF7, TRAM2, TRAPPC6B, TRIB1, TRIB2, TRIM13, TRIM16, TRIM25, TRIM62, TRIM7, TRIP10, TRMT10C, TRMT11, TSC22D2, TTC9, TUBGCP4, TYK2, UBA1, UBAP2L, UBC, UBE2R2, UBE4B, UBQLN4, UBR1, UBTF, UQCRQ, USP12, USP53, UTP3, VANGL1, VASH1, VCAM1, VEGFA, VIRMA, VMAC, VPS18, WAC, WDR33, WDR89, WNT7B, WNT9A, WRN, XPO7, YOD1, YPEL2, YTHDF2, YTHDF3, ZBED2, ZBTB10, ZBTB11, ZBTB12, ZBTB18, ZBTB40, ZBTB44, ZBTB6, ZBTB8A, ZC3H12A, ZC3H12C, ZC3H14, ZC3HAV1, ZCCHC2, ZDHHC13, ZDHHC18, ZFAND3, ZFHX2, ZFP36, ZFP36L1, ZFP36L2, ZKSCAN7, ZKSCAN8, ZMYM6, ZNF143, ZNF180, ZNF197, ZNF200, ZNF217, ZNF236, ZNF250, ZNF283, ZNF287, ZNF319, ZNF322, ZNF329, ZNF335, ZNF366, ZNF407, ZNF48, ZNF502, ZNF516, ZNF518A, ZNF518B, ZNF596, ZNF609, ZNF638, ZNF75A, ZNF786, ZNF792, ZNHIT3, ZRANB1, ZSWIM3, ZSWIM4, ZSWIM7, ZSWIM8, ZZZ3

Column: 12864_2024_10064_MOESM4_ESM.xlsx-ileum_low_response-gene_name
Genes (1714): ABAT, ABCA12, ABCA3, ABCB11, ABCC10, ABCG2, ABCG5, ABCG8, ABHD16A, ABHD17B, ABHD5, ABHD8, ABI1, ABI2, ABLIM3, ABTB2, ACAP1, ACBD4, ACKR3, ACOT6, ACOT7, ACOT9, ACOX3, ACSL5, ACTB, ACTN2, ACTR3, ADA, ADAMTS17, ADAMTS7, ADAMTSL4, ADCY4, ADGRB2, ADGRE5, ADGRF1, ADGRF4, ADGRG5, ADGRL1, ADM, ADO, ADORA1, ADRB2, ADTRP, AGFG1, AGFG2, AGPAT2, AGPAT3, AGTPBP1, AIFM2, AKAP17A, AKAP5, AKAP8, ALAS1, ALDH1L2, ALDH2, ALDH4A1, ALDOA, ALOX5AP, ALOXE3, ALS2, AMIGO1, ANAPC5, ANKH, ANKMY2, ANKRD10, ANKRD16, ANKRD22, ANKRD33B, ANKRD37, ANKS3, ANO8, ANPEP, ANTXR1, ANXA1, ANXA11, ANXA13, ANXA4, ANXA6, AOC1, AP1S3, AP3M2, APBB2, APBB3, APC, APCDD1, APH1A, APH1B, APOA4, APOBEC1, APOOL, ARAP3, ARF4, ARF6, ARG2, ARHGAP28, ARHGAP29, ARHGAP39, ARHGEF26, ARHGEF5, ARID2, ARID3A, ARID3B, ARID4A, ARID5A, ARL10, ARL14, ARL4A, ARL5B, ARL6, ARLN, ARMC2, ARMC7, ARMCX4, ARMH3, ARPC1A, ARPC2, ARPC3, ARPC4, ARRB1, ARRDC2, ARRDC3, ARSJ, ARVCF, ASB1, ASB13, ASCL2, ASXL2, ATF3, ATG2B, ATG4C, ATM, ATP10D, ATP1B1, ATP6V0B, ATP6V1C2, ATP8B1, ATP8B2, ATR, AUP1, AZIN1, B3GNT3, B3GNT5, B3GNT8, B4GALNT4, B4GALT7, B4GAT1, BAG1, BAIAP2L1, BAIAP2L2, BAIAP3, BAZ1A, BBOX1, BBS12, BCDIN3D, BCL10, BCL11B, BCL2L1, BCL2L14, BCL2L15, BCL7C, BCL9L, BHLHE40, BHLHE41, BICD1, BICDL1, BIN2, BIRC2, BLTP1, BMP2, BNIP3, BNIP5, BRD3, BRF1, BRI3, BRSK1, BTAF1, BTG1, BTRC, C11orf86, C14orf119, C19orf44, C1orf115, C1orf116, C1orf210, C2, C2CD4C, C2orf69, C3orf52, C3orf70, C3orf80, C5orf24, C6orf132, C6orf62, CABCOCO1, CABLES2, CACHD1, CALD1, CALHM5, CAMK1, CAMK2G, CAMSAP1, CAP1, CAPN10, CAPN2, CAPN7, CAPS2, CAPZA1, CAPZB, CARD14, CARNS1, CASP10, CASP7, CASP8, CAST, CBARP, CBFA2T2, CBLC, CBLN3, CBX2, CBX6, CBX8, CCDC102A, CCDC14, CCDC170, CCDC186, CCDC190, CCDC8, CCDC81, CCDC88A, CCDC9, CCN4, CCNDBP1, CCNG2, CCNJL, CCNK, CCNL1, CCR1, CD164, CD22, CD24, CD2AP, CD40, CD48, CD68, CD70, CD9, CDA, CDAN1, CDC42EP2, CDC42EP3, CDC42EP4, CDC7, CDCP1, CDH17, CDH6, CDHR2, CDHR5, CDKL5, CDKN1A, CDKN2B, CDON, CDV3, CDX2, CEACAM19, CEBPD, CEBPG, CELSR1, CELSR2, CELSR3, CEMIP, CEMIP2, CEP131, CEP162, CEP170, CEP19, CEP250, CEP290, CEP43, CEP68, CEP85, CEP97, CERK, CERS3, CERS4, CERS5, CFAP100, CFAP410, CFAP418, CFAP74, CFL1, CFLAR, CHD6, CHGA, CHGB, CHML, CHMP2A, CHMP4B, CHMP4C, CHMP5, CHP1, CHP2, CHST12, CHST3, CHST4, CHST7, CIART, CIDEB, CIDEC, CISH, CLASP1, CLCN2, CLCN6, CLDN3, CLDN4, CLGN, CLIC5, CLIP3, CLN8, CLRN3, CLTB, CMIP, CMTM3, CNNM3, CNOT6L, CNPPD1, CNPY4, COA4, COBLL1, COG1, COL1A1, COL4A5, COLEC10, COMP, COX6A1, COXFA4L3, CP, CREB3L3, CREBRF, CREBZF, CRLF1, CROCC, CRTC1, CRTC3, CRYBG2, CSF2, CSF3, CSNK1A1, CSNK1G3, CSRNP1, CSTA, CSTF3, CTBP2, CTIF, CTNND1, CTRC, CTSO, CTTNBP2NL, CXCL2, CYFIP2, CYP1A1, CYP26A1, CYP26B1, CYP2U1, CYP39A1, CYP4F22, CYSRT1, CYTH4, DACT1, DAGLB, DAPK3, DAPP1, DBNDD1, DBNDD2, DCP1B, DCUN1D2, DCUN1D3, DDIT4, DDIT4L, DEGS2, DENND2A, DENND2C, DENND2D, DENND5A, DENND6B, DFFB, DHCR24, DHRS11, DHRS3, DHRS9, DHX30, DHX34, DIDO1, DIP2A, DIP2C, DIPK1B, DISP2, DLL1, DLX3, DLX4, DMXL2, DNAH1, DNAI3, DNAJB5, DNAJB9, DNAJC18, DNAJC27, DNASE1, DOCK3, DOK1, DPEP1, DPF1, DPP4, DPY19L3, DPYSL2, DQX1, DR1, DRAXIN, DRC10, DRC4, DSTYK, DTX3L, DTX4, DUOXA2, DUSP1, DUSP16, DUSP18, DUSP5, DVL2, DYNC2I1, DYNLL2, DYRK1A, DYRK2, DYRK3, DZANK1, DZIP1L, E2F5, E2F6, EDC4, EDN1, EFEMP1, EFEMP2, EFNA1, EFNA5, EFNB1, EFR3B, EGFL7, EGLN3, EGR1, EHD1, EHMT2, EIF1, EIF4E, EIF4G3, EIF6, ELAC1, ELF1, ELF3, ELF4, ELL, ELMO2, ELOVL1, ELOVL4, EN2, ENG, ENO1, ENPEP, ENPP4, ENPP5, ENTPD5, ENTPD7, ENTPD8, ENTREP2, ENTREP3, EPCAM, EPHA6, EPM2AIP1, EPN3, EPS8, EPS8L3, ERBIN, ERCC2, ERCC6, ERO1A, ERRFI1, ESRRA, ETHE1, ETS1, ETS2, ETV3, ETV5, EVA1A, EXD2, EXOC4, F11R, F2, F2RL1, F2RL2, F3, FA2H, FABP5, FAM117A, FAM120B, FAM13A, FAM13B, FAM162A, FAM168A, FAM171A1, FAM217B, FAM219B, FAM234A, FAM53B, FAM53C, FAM78A, FAT2, FBF1, FBN1, FBXL6, FBXO21, FBXO31, FBXO32, FBXO34, FBXO46, FBXW11, FCGR1A, FCHO1, FCHSD2, FERMT2, FERMT3, FGD1, FGD2, FGFR1, FGFRL1, FGL2, FHIP1B, FHOD1, FLT1, FLYWCH1, FMNL1, FNBP1, FNBP1L, FNBP4, FNDC4, FNTA, FOS, FOXF1, FOXJ1, FPGS, FRG1, FRK, FRMD3, FRMD4B, FSCN1, FSTL1, FTL, FTO, FYCO1, FZD4, FZR1, GAB1, GABPB1, GABPB2, GADD45B, GALNT10, GALNT16, GALNT3, GAPDH, GAST, GBX1, GCG, GCNT1, GCNT3, GDF1, GFAP, GGA3, GIPC1, GIT2, GJA1, GJB3, GJB5, GLDC, GLIPR1, GLT8D2, GLTPD2, GMIP, GNA13, GNAI1, GNB5, GOLIM4, GPBP1, GPBP1L1, GPCPD1, GPLD1, GPNMB, GPR153, GPR156, GPR63, GPRC5A, GPRC5C, GPX8, GRAMD1A, GRB14, GRB7, GRHL1, GRIP1, GSDMB, GSE1, GSTCD, GSTK1, GSTO1, GUCA1A, GUCY1A1, GUCY1B1, GVQW3, GXYLT1, H1-0, H1-2, HAP1, HBP1, HDAC1, HDAC5, HDGF, HEATR5B, HECA, HECTD4, HEPH, HERC1, HERC2, HERC4, HERPUD1, HES6, HEXIM1, HEY1, HGH1, HHEX, HHLA2, HIGD1A, HILPDA, HIP1, HIVEP2, HK2, HLF, HMGCS2, HNF4A, HNRNPDL, HOXA1, HOXA5, HOXB7, HPGD, HPSE, HSBP1L1, HSD3B7, HSDL1, HSPA12A, HSPA8, HSPB8, HSPG2, ICAM1, ID1, ID2, ID3, IER3, IER5, IFI30, IFIH1, IFNE, IFNGR1, IFNGR2, IFNLR1, IFT122, IFT172, IFT38, IFT54, IFT74, IFT88, IGF1R, IGFBP5, IGFBP7, IGSF9B, IK, IKBIP, IKBKB, IKBKE, IL10RA, IL11, IL13RA1, IL17C, IL17RD, IL1A, IL20, IL22RA1, IL23A, INAVA, ING5, INHBB, INKA2, INO80D, INPP5E, INSIG2, INTS7, INVS, IPMK, IQUB, IRAG2, IRAK2, IRAK3, IRF1, IRF2BP1, IRF9, IST1, ITGA2, ITGB6, ITPK1, ITPR1, ITPRID2, ITSN2, IVL, IYD, JAG2, JAK2, JAK3, JCAD, JOSD1, JPH1, JUNB, JUP, KANK2, KANSL3, KAT5, KBTBD11, KBTBD3, KBTBD6, KBTBD7, KBTBD8, KCMF1, KCNC3, KCNH3, KCNH7, KCNIP2, KCNK1, KCNK12, KCNMB4, KCTD1, KCTD10, KCTD21, KCTD9, KDM3A, KHNYN, KIAA0586, KIAA1549, KLF15, KLF4, KLF5, KLF6, KLF7, KLHL21, KLHL26, KLHL8, KLRG2, KMT2E, KPNA5, KRABD3, KREMEN2, KRT20, KRT4, KRT8, KRT80, LAMTOR3, LARGE2, LAYN, LCA5, LDAH, LDHA, LGALS2, LGALS3, LGALS4, LHFPL2, LIF, LITAF, LIX1L, LMBR1L, LMNA, LMO7, LONRF3, LPAR5, LPCAT1, LPCAT4, LPIN2, LRATD1, LRCH3, LRP10, LRP4, LRRC19, LRRC2, LRRC45, LRRC66, LSR, LTBP4, LTBR, LUC7L, LXN, LY6D, LY6G6C, LYN, LYPD5, LZTS1, LZTS3, MACC1, MAFF, MAL2, MAMDC2, MAN2A2, MAP3K13, MAP3K4, MAP3K5, MAP3K8, MAP3K9, MAP6D1, MAP7D1, MAPDA, MAPK12, MAPK13, MAPK3, MAPK6, MAPK8IP3, MAPK9, MAPKBP1, MAPRE2, MARCHF3, MARCKSL1, MARVELD3, MAST1, MAST3, MATCAP2, MAX, MB21D2, MBD2, MBLAC2, MCCC2, MCF2L2, MCL1, MED13, MEF2D, MEGF8, MEN1, MESP1, MESP2, METAP1, METTL14, METTL25, MEX3C, MGAM, MGAT1, MGAT3, MGMT, MGST3, MICALL2, MIDN, MIER1, MIER3, MIF, MIGA1, MIGA2, MISP, MKNK2, MLH3, MLKL, MLLT3, MLYCD, MMP12, MMP13, MMP14, MMP3, MMRN2, MNT, MNX1, MOB2, MOB3C, MOCOS, MPDU1, MPZL3, MRTFB, MS4A12, MSH2, MSH3, MSH6, MSS51, MT-CYB, MTA3, MTFR1L, MTHFR, MTMR11, MTRFR, MTSS1, MTTP, MVD, MXD1, MYADM, MYD88, MYO1C, MYO7B, MYOM3, MYPOP, MYRFL, MZF1, N4BP1, N4BP2L1, NAB2, NAMPT, NAP1L5, NBEA, NBEAL2, NCF4, NCK1, NCKAP5L, NCOA2, NCS1, NDRG1, NDRG4, NEDD9, NEIL2, NEK10, NEO1, NEURL3, NFATC3, NFE2L1, NFIA, NFIB, NFIL3, NFKB1, NFKB2, NFKBIA, NFKBIE, NFKBIZ, NFRKB, NFYB, NGF, NHERF1, NHERF4, NHLRC3, NIBAN2, NID2, NINL, NIPA1, NIPAL1, NKAPD1, NKIRAS1, NKX2-8, NKX3-1, NMI, NOCT, NOS2, NOSTRIN, NOTCH1, NOTUM, NOXO1, NPC1L1, NPEPPS, NPHP4, NPNT, NPR3, NR1H3, NR4A1, NRARP, NRAS, NRBP2, NT5C3A, NTAN1, NUAK2, NUDT12, NUS1, NXN, NXPE3, NYAP1, OCLN, ODAD4, ODAPH, ODC1, ORAI2, ORC2, ORC4, OS9, OSER1, OTUB1, OTUD3, OTUD7B, OTX1, OVOL1, P2RY4, P3H1, P4HA1, P4HA2, PAFAH1B1, PAK3, PAK6, PALM3, PALS1, PANK1, PANX1, PANX2, PAPPA, PAQR3, PAQR8, PARD6B, PARD6G, PARM1, PARP11, PARP14, PARP9, PATZ1, PAX9, PAXIP1, PBRM1, PBX4, PCBP1, PCDH18, PCLO, PCNX4, PCSK1, PCSK1N, PCSK5, PCYOX1L, PDCD10, PDCD6, PDE7A, PDGFA, PDIK1L, PDK1, PDP2, PDXK, PDXP, PDZK1, PEG10, PELI1, PERP, PEX6, PFKFB3, PFKFB4, PGA5, PGAM1, PGAP4, PGBD1, PGCKA1, PGK1, PGLYRP2, PGLYRP3, PGLYRP4, PHACTR2, PHF1, PHF21B, PHYKPL, PIAS2, PIDD1, PIM1, PIM3, PIP4K2B, PIP5K1B, PIP5K1C, PISD, PKD1, PKIA, PLA2G12B, PLA2G4D, PLA2G4E, PLAUR, PLBD1, PLCB1, PLCG1, PLCL2, PLEK, PLEK2, PLEKHA2, PLEKHD1, PLEKHH2, PLEKHM3, PLEKHN1, PLEKHS1, PLLP, PLOD1, PLOD2, PLPP1, PLPPR2, PLPPR3, PLSCR1, PLXNA2, PLXNA3, PLXNB3, PMAIP1, PMEPA1, PMP22, PMS2, PNPLA8, PNRC1, POFUT3, PPARG, PPAT, PPM1A, PPM1F, PPP1R11, PPP1R12B, PPP1R12C, PPP1R15A, PPP1R1B, PPP1R36, PPP1R3B, PPP1R3C, PPP2CA, PPP2CB, PPP2R2C, PPP2R3C, PPP4C, PPP4R1, PPP4R2, PRDM1, PRELID1, PRELID2, PREPL, PRKAB1, PRKAB2, PRKAR2B, PRKCD, PRKD3, PRKDC, PRKG2, PRMT2, PRMT6, PROSER2, PRPF40B, PRPSAP1, PRR12, PRSS12, PRSS56, PRSS8, PRX, PRXL2A, PSEN1, PSMC3, PSMC6, PSME3IP1, PSTK, PTBP3, PTGIR, PTGIS, PTGS2, PTK2B, PTK6, PTK7, PTMA, PTPDC1, PTPN12, PTPN23, PTPRD, PTPRH, PTPRJ, PTPRS, PTPRU, PTTG1IP, PURG, PWWP3A, PWWP3B, PYGB, RAB11A, RAB11FIP3, RAB17, RAB23, RAB29, RAB31, RAB32, RAB33B, RAB35, RAB39A, RAB3A, RAB40C, RAB44, RAB5A, RAB5C, RAB8A, RABGAP1, RABGGTA, RAD52, RAD54B, RAI14, RAP1B, RAP1GAP2, RAP2B, RARA, RARRES2, RASA2, RASA3, RASGRP1, RASSF1, RASSF10, RASSF4, RASSF9, RAX2, RBBP8NL, RBM11, RBM39, RBP4, RCAN2, REC8, RECK, REG4, REL, RELB, RELL1, REXO2, RGCC, RGL1, RHOC, RHOD, RHOQ, RHOU, RHOV, RIC3, RIC8B, RIMKLA, RIOK3, RIPK3, RIPK4, RIPOR3, RIT1, RLBP1, RLF, RLIG1, RLIM, RND1, RND3, RNF114, RNF146, RNF183, RNF19B, RNF207, RNF39, ROBO4, RORA, RP2, RPGRIP1L, RPRD1A, RPS6KL1, RPTOR, RSAD2, RSBN1L, RSPH9, RSPRY1, RTN4, RTN4RL1, RUSC2, RYBP, S100A12, S100A14, S100A8, S100PBP, SAC3D1, SALL2, SAMD12, SAMD8, SAMD9, SAMHD1, SANBR, SBK1, SCIN, SCN1B, SCNN1A, SCNN1B, SCRN1, SCUBE3, SDCBP, SDCBP2, SDCCAG8, SDR16C5, SEC22C, SELENOS, SEMA3A, SEMA4B, SEMA4F, SEMA6C, SEMA7A, SENP5, SERF2, SERINC1, SERPINB1, SERPINB5, SERPINB6, SERPINE1, SERPING1, SERTAD3, SESN3, SETD6, SFXN5, SGCE, SGK1, SGMS2, SGPP2, SGSM2, SH2B2, SH2D3A, SH3GL1, SH3PXD2B, SHC1, SHC3, SHH, SHISA4, SHPRH, SHROOM4, SIMC1, SIPA1, SIRAL1, SIRT4, SIX1, SIX4, SKIL, SKP2, SLAIN1, SLAMF9, SLC10A3, SLC13A2, SLC16A1, SLC16A10, SLC16A2, SLC16A3, SLC19A3, SLC22A17, SLC25A24, SLC25A37, SLC25A43, SLC25A45, SLC25A53, SLC27A1, SLC2A5, SLC2A8, SLC35A3, SLC35A5, SLC35E4, SLC35G1, SLC38A12, SLC39A4, SLC4A2, SLC50A1, SLC67A1, SLC6A14, SLC7A2, SLC9A7, SLCO2A1, SLCO4C1, SLF2, SLIT2, SLPI, SLX4, SMAD2, SMAD7, SMAP2, SMARCD3, SMG6, SMG9, SMIM15, SMNDC1, SMO, SMPDL3B, SMURF1, SNAPC1, SNAPC4, SNRPB2, SNW1, SNX11, SNX18, SNX27, SNX29, SNX33, SNX9, SOAT1, SOAT2, SOCS6, SORBS1, SORBS3, SOS2, SOX8, SP1, SP110, SPAG6, SPATA2, SPATA2L, SPATA6, SPIN3, SPINDOC, SPINK4, SPP1, SPTBN1, SQSTM1, SRC, SREK1, SRRM2, SRSF3, SRSF6, SS18L1, SSX2IP, ST14, ST3GAL3, ST3GAL4, ST3GAL5, ST3GAL6, ST6GAL1, ST8SIA5, STAC2, STAP2, STARD3NL, STARD5, STARD8, STAT5A, STAT6, STAU2, STK17B, STON2, STOX1, STOX2, STPG4, STX11, STX2, STX5, SUFU, SUGP2, SULF1, SYF2, SYN1, SYNE2, SYNE3, SYNGAP1, SYT16, SYT17, SYT5, SYT7, TAGAP, TAOK2, TASOR, TBC1D16, TBCCD1, TBK1, TBL1XR1, TBX3, TCAF1, TCEA2, TCEAL1, TCF15, TCIM, TDP1, TDRP, TEC, TEDC2, TENT2, TENT5A, TENT5C, TERT, TES, TESC, TET1, TEX264, TFDP2, TFRC, TGFBRAP1, TGM1, TGM2, THUMPD2, THY1, TIAM1, TICAM1, TIGAR, TIGD5, TIPARP, TJP1, TLCD1, TLDC2, TLK2, TLL1, TLR10, TM4SF20, TM4SF4, TM4SF5, TM7SF3, TMC5, TMCC2, TMCC3, TMCO6, TMEM117, TMEM120B, TMEM131L, TMEM139, TMEM140, TMEM14A, TMEM150A, TMEM171, TMEM245, TMEM25, TMEM253, TMEM39B, TMEM45B, TMEM51, TMEM52, TMEM59L, TMEM61, TMEM63C, TMEM65, TMEM82, TMEM9, TMEM92, TMF1, TMIGD1, TMPRSS11F, TNF, TNFAIP3, TNFRSF19, TNFRSF1A, TNFRSF1B, TNIP1, TNIP3, TNK2, TNNC1, TNNI2, TOB1, TOMM34, TOP1, TOX3, TP53BP2, TP53INP2, TP73, TPCN1, TPI1, TPM3, TPRA1, TPST2, TRA2A, TRABD2B, TRAF3IP2, TRAFD1, TRAK1, TRAK2, TRIM10, TRIM15, TRIM16, TRIM25, TRIM26, TRIM32, TRIM35, TRIM36, TRIM38, TRIM4, TRIM40, TRIM44, TRIM45, TRIM68, TRIP10, TRMT9B, TRNT1, TRPA1, TRPM7, TRPV3, TRPV4, TRRAP, TSC22D1, TSPAN1, TSPAN14, TSPAN9, TSPYL5, TTBK2, TTC14, TTC23, TTC36, TTC5, TTC7B, TTC9, TUBB4A, TUBGCP5, TUFT1, TULP3, TUSC3, TXNDC16, TXNIP, TXNRD1, TYSND1, UBALD1, UBALD2, UBC, UBD, UBE2B, UBE2D3, UBE2J1, UBL5, UBQLN1, UBTF, UBXN4, UGCG, UGP2, UHRF1, UNC45B, UNKL, UPK3A, UPP1, UROD, USH1C, USP11, USP21, USP25, USP28, USP35, USP44, USP48, USP53, UST, VANGL2, VASH2, VASP, VEGFA, VEGFC, VGLL4, VLDLR, VMAC, VOPP1, VPS13C, VPS37A, VPS37B, VPS4B, VPS53, VSIR, WASF2, WDCP, WDR1, WDR26, WDR59, WDR6, WDR62, WDR7, WDR86, WDR89, WDR90, WEE1, WIPI2, WNK2, WNT6, WNT7B, WRNIP1, WSB1, WTAP, XKR9, XPC, XXYLT1, YES1, YLPM1, YPEL1, YPEL3, YWHAH, ZBED8, ZBP1, ZBTB12, ZBTB25, ZBTB5, ZBTB7B, ZC2HC1A, ZC3H12A, ZC3H6, ZCCHC24, ZDHHC17, ZDHHC8, ZDHHC9, ZFAND5, ZFP36, ZFP36L1, ZFP36L2, ZFP64, ZFP90, ZFYVE16, ZFYVE28, ZHX3, ZKSCAN4, ZKSCAN8, ZMAT2, ZMIZ1, ZMYND15, ZNF140, ZNF169, ZNF174, ZNF2, ZNF217, ZNF274, ZNF292, ZNF318, ZNF346, ZNF362, ZNF37A, ZNF385B, ZNF395, ZNF396, ZNF410, ZNF445, ZNF446, ZNF461, ZNF469, ZNF483, ZNF546, ZNF566, ZNF569, ZNF584, ZNF618, ZNF623, ZNF638, ZNF654, ZNF658, ZNF667, ZNF672, ZNF710, ZNF771, ZNF782, ZNF827, ZNF853, ZNF879, ZNFX1, ZNRF3

Column: 12864_2024_10064_MOESM6_ESM.pdf-0-Genes
Genes (32): ABCA3, ALDH1A1, ALDOB, APOB, BMP4, CALR, CCDC9, CDH17, CLCA1, CLCN7, CLPTM1, CNNM2, COL5A2, CPT1C, DHCR7, DKK1, DSC2, DUSP6, EDNRA, ENC1, EPHA7, FGF10, FURIN, GAA, GANAB, GCG, IPO4, ITGAV, KIF1A, KITLG, KREMEN2, PRMT2IP

Column: 12864_2024_10064_MOESM6_ESM.pdf-0-Genes_1
Genes (32): M6PR, MEP1B, MMRN1, MTTP, NDST1, NELL2, OSR2, PAX6, PCDH18, PCDH9, PHF6, PTDSS2, SCD, SEC14L1, SEC61A1, SI, SLC26A3, SLC39A1, SLC4A2, SLIT2, SNCA, SPCS2, SPIN1, SPRY2, STX12, SYPL2, TCOF1, TFRC, TNFRSF19, TPBG, ZNF398, ZNF512
